Gene lists read by software from the paper's tables and supplementary files (Rummagene). Names were converted to human gene symbols, whatever the organism studied; row order is not kept.

Genes (6): MTR OCA2 FUT1 ARCN1 MVP NR3C2
Column: sensors-23-02591.nxml--Unnamed_0
Caption: F1 score, 99.90% precision, 99.99% specificity, and 99.88% sensitivity. The confusion matrix shown in **Table 4**  Confusion matrix of 11 classes based on 20% of test datasetBABOCOPDHPURTIASMRMSMVPN

Paper: PMC10007545
